Paper: PMC7914091
Gene lists read by software from the paper's tables and supplementary files (Rummagene). Names were converted to human gene symbols, whatever the organism studied; row order is not kept.

Column: ECAM2021-4652492.nxml--Gene
Caption: FOS, PTGS2, CXCL8, HRAS, CDH1, BCL2L1, FN1, MMP9, ERBB2, and JAK2. These target genes (**Table 2**)  Information on 30 core targetsSTAT3INSTP53VEGFAAKT1TNFIL6JUNEGFCASP3MAPK3MAPK1MAPK8SRCIGF1CCND1ESR1EGFRPTENMTORFOSPTGS2CXCL8HRASCDH1BCL2L1FN1MMP9ERBB2JAK2
Genes (30): AKT1, BCL2L1, CASP3, CCND1, CDH1, CXCL8, EGF, EGFR, ERBB2, ESR1, FN1, FOS, HRAS, IGF1, IL6, INS, JAK2, JUN, MAPK1, MAPK3, MAPK8, MMP9, MTOR, PTEN, PTGS2, SRC, STAT3, TNF, TP53, VEGFA
